Paper: PMC10765696
Source: Rummagene, which extracts columns of genes from supplementary tables. Genes are given as human symbols even where the study used another organism, and not in the table's order.

Column: 12974_2023_2999_MOESM4_ESM.xlsx-Sheet2-Unnamed_9
Caption: Initially, we identified 22**4**  Additional file 4: Table S3. 451 SNPs for the 41 cytokines
Genes (23): CCL2, CCL27, CCL5, CCL7, CSF1, CSF3, CXCL1, CXCL9, HGF, IL10, IL13, IL17A, IL18, IL2, IL4, IL5, IL6, IL7, IL9, KITLG, MIF, TNFSF10, VEGFA
